Source: Rummagene, which extracts columns of genes from supplementary tables. Genes are given as human symbols even where the study used another organism, and not in the table's order.

Genes (12): RALBP1 CD300LG MREG PGK2 CTAG2 SLC1A1 DYNLL2 MAPKAPK2 NME8 CCDC78 TMEM63A WRAP73
Column: fgene-13-1092678.pdf-1-Gene

Genes (1467): MAPK3 RAD51D INSR MAP2K1 FRMD8 SNX14 CFAP90 KLHL4 AKT1 DNHD1 PPP2R3C NMNAT2 CSNK1D GAS2L3 CEP128 CCHCR1 KIF7 PPP3R2 TTC12 CHMP2B VTI1A F2R TRIM54 BLOC1S3 DNAI2 ARFGEF2 MYO1G RAPGEF2 GNAQ AKNA SNX16 KATNB1 MAPK15 CCDC77 WRN CCT8 CEP41 AK6 STOX1 BIRC6 LAMTOR1 DDX3X SLC22A14 TTLL3 MPLKIP CLIC5 CEP70 SUN3 ZWILCH MYO15A MTUS1 C11orf97 KIF5A CYB561A3 ABCA3 ANKRD13A GNAT1 EXOC8 BBS9 IFT25 PTGS1 CCNB2 PLEKHA7 SPEF2 DRC1 DRD2 HSPA6 SAXO6 SNF8 TUBG2 RAD51 FES TMEM230 PKP4 KLHL21 SKP1 MAK ATP1B3 WDR19 CCNL1 RAD18 SPATC1 CXCR4 ABCA5 CEP85 RAB14 DPF2 HAUS8 WDR81 FBF1 PIKFYVE CACNA1F CLIP1 DNAH6 CLIP3 TBC1D31 RLBP1 TPCN2 IFT172 VPS39 APC TMEM63A NUDCD2 HSF1 MFSD12 DYNLL1 ACADS CLCN3 MID1 HAP1 HOXB4 HMBOX1 IL12A DDIT3 CATSPERD CHMP1A HYLS1 VAMP5 EVC MKKS CDK5R1 VPS37D EPHA3 MAP10 TPR CD63 TSGA10IP SNAP29 NEURL4 MKS1 KEAP1 CLCN4 BICD2 SPEF1 MON1B IFT140 ACTR1A KIF2B CCDC116 LRPPRC ATP7A GPSM2 SVIL MITD1 TTI2 CATSPERB SMC6 PDE6A CFAP184 STAG2 XRCC3 KIFAP3 STARD3NL GPAA1 MIEN1 TAPT1 MFAP1 PPEF2 GAS2L1 PRKACA CCDC186 RCC2 NTRK1 XIAP IFT22 FAM110B RGS9BP PPP4R2 UVRAG XRCC2 AAAS SLC6A2 RAB23 PTK2 DISC1 B9D1 HK2 TMEM165 PKN2 TMEM59 KLHL22 NDN OPN3 VPS41 GNAT3 NAA40 SLC9B2 RNF13 TRAT1 CCNB3 NINL CEP83 MECP2 PDE6B ZNF12 RUVBL2 VPS11 PDCD6IP EML2 DNALI1 GRK1 CSPP1 IFT46 CAMSAP2 WDR62 AKAP4 ZBED6 EFHC1 MAP2 GJB6 BIRC7 TANC2 BACE1 SLC29A3 RNF4 SFTPC HMMR VTA1 ESPL1 DYRK3 RIBC2 CABYR CIRSR BCCIP HDAC6 SMC3 GNA11 WDR35 PRKAR1B CHID1 HORMAD2 INSC C1orf115 ARR3 PLA2G3 CNGB3 ATF5 CCNE1 PARP3 ZNF322 RASSF7 GUCA1B IFT74 IFT88 TBCCD1 RSPH1 PSKH1 KLHL12 CIB1 NEK8 RSPH9 YIPF2 CDC20 CLN3 UNC119 BORA SCTR KIF5B SAXO4 DCLRE1B TTLL7 CLASP2 CAPN7 IFT80 MCOLN1 PSMA1 TEKT2 SPAG4 GSTM3 ATP6V0D1 CALM1 YPEL5 TBCA SLC1A1 HAUS5 CCNB1 WDR11 CCDC66 PHLDB2 SKA3 BBS2 UBXN2B CCNF RAB11FIP3 DRC10 SLAIN2 IFT56 RAB8A RUVBL1 NEK9 TUBA1A GUCA1C KATNAL2 SPATA7 VPS36 NDC80 PEX14 VPS26B EFHC2 AP3B2 NHERF1 PRCD UBN1 TEKT5 GRIN2B SLC30A3 PLEKHM1 MAP1LC3A KIF1C HOOK3 CCDC120 ZMYND10 PARP4 B9D2 DCTN2 CSNK1A1 KIF5C HAUS7 BCL2L1 VAC14 RP1 CCZ1 RAN OBSL1 RSPH4A MMD OCRL UNC13D NUDT21 TACR3 CYLD CNTRL DCAF13 CLIP2 CEP57 TBCE AP5B1 ARHGEF10 RGS14 SPPL2A CD79A CDC16 PKHD1 LYAR SFI1 HOOK1 SKA2 DRD4 NEDD1 VPS13A TPGS1 PSMB5 SACK1D MAP6 TUBA1C CHEK1 MID1IP1 PLEKHG6 RNF128 DYRK1A RAB27A RD3 KCNQ1 MICALL1 PARM1 CHMP2A PRKAA2 AP5M1 IFT52 MTCL1 RAPGEF6 MAP1S PCDHB15 DCXR BLOC1S6 CEP63 KIF15 SPMIP4 ITSN2 DYNC1LI2 RAD21 IFT70A CEP192 ANKRD13B IKBKG INTU FLOT1 CCDC124 CDK10 STOML1 TRIM58 CEP350 SORL1 PHLPP2 RBM39 CDKL5 AXIN2 TGIF2 RANGRF NME7 GLE1 RHO RMDN2 JTB MYO1E CDC14C ACTR8 GSK3B HNRNPU MLLT11 NEDD4L IGBP1 FIGN MAGI2 STIL USO1 LRRCC1 REEP1 RGS2 MYO1F PHF1 STK11 CNIH2 CCDC88A NDEL1 CYP2A6 KHDC3L MAPK14 NCALD FIGNL1 MACF1 IFT57 CEP57L1 BLOC1S2 SCNN1A VCAN GPR174 MAD2L1 TAP1 MAPKBP1 KIAA0586 LRIF1 TTLL6 BRSK2 RRH NBR1 LCK EMD WDR91 CTNNB1 NSFL1C APPL1 GABARAPL2 RAE1 SLC31A2 SPATA6 NUBP1 CAMSAP1 RIC8B MLF1 PLK2 CLIP4 DNAAF1 DERL1 SPRY2 AGBL2 AK5 TNKS NAV3 GABARAP SASS6 ARHGAP35 CLTC HAUS1 FSIP2 ATP2B4 SPATA19 INHA SUN2 RELB TOPORS SLC16A1 USP33 FNTA BLOC1S1 PTPN23 MPDZ NCKAP5L DYNC2LI1 KIFC3 DNAH8 LGMN ARL8A RILPL2 SEMG1 LAPTM4B TCEA2 CCDC172 RAB11A NSG1 HERC2 SMC1A CCDC40 SFTPD TUBE1 TUBGCP4 TTC28 C2CD5 STX7 FIG4 ARHGEF2 GNAI3 ATXN7 TMEM214 RAP1A KIF20B MYO1B DYNC1I1 CLMP DNM2 FYCO1 OLA1 TTPA HSP90AA1 MAPT APEX1 TEKT3 PRKACB RP2 AP3B1 CCNE2 M6PR LDLR MAPRE1 MCM3 TBC1D30 ATAT1 DRG1 SMAD4 KMT2E MYO19 MCOLN3 KIF18B PEX6 DTL MET RAB11FIP4 ARL2BP CHORDC1 PARD6A CCDC181 RRP7A DAAM1 SMIM22 EVI5 DYNLRB2 SEMG2 SUN1 AUNIP TBC1D7 MYO6 DERL2 CHMP6 ABCA2 VPS16 BICD1 CTTN HGS FAM110A RGCC MYO1C CHD4 MAPK1 TRIM46 HEPACAM2 DRC8 SMTN NCKAP5 NPM1 TXNDC9 PDE6H TOMM20 ZBED1 CIB2 CLTCL1 KAT2B HSPH1 GOLGB1 TRAK1 SPECC1L CCDC57 GUCY2D CEP55 NIN DNAH1 TSEN2 ATP7B PMEL TCP10L TRIOBP DIP2B ACTR1B POC1A NDFIP2 PPP2CB DHX9 CAPN6 PSAP LYN CCDC92 DCTN1 SAG GALNTL5 PDZD2 TMEM9 RILP C2CD3 MAP1B DYNLT3 TOP2A SNCG BCAS3 KAT5 RNF19A IVL SLC30A2 CDC25B USH1G PLA2G6 TUBGCP5 INPP5J PIK3R4 MYO7A CD74 SRC CNGB1 INO80 CEP89 LAMP1 LAPTM4A RAB3IP TCHP HAUS6 MYO1H ABHD6 NEDD9 CRMP1 MISP TTLL12 AP3M1 ALMS1 BCAS2 VTI1B NIT2 CTSH PXK CEP19 DDHD2 SSNA1 PLK3 NUP93 GOLGA2 IQCF1 TSPAN15 DNAH7 CEP112 VPS4A SENP6 IFITM3 FLII DCTN3 RAB29 SERINC5 MYRIP OSBPL1A STMN3 HID1 MAPRE3 CDK5RAP2 PCDHB13 ANKRD26 LAMP2 SAC3D1 ARL8B PODXL MON1A DTNBP1 BBS7 MAP1A CEP44 REEP4 GBA2 ABI2 NEK6 PMFBP1 PRKAR2A TUBG1 HAUS2 TCIRG1 IQCB1 STMN2 TTLL5 SPAG8 NEK7 DCTN6 EGFR SPA17 CFAP263 TTLL9 CDK2 KIF16B ZNF365 KIF19 IFT122 RALBP1 CST11 TEX101 CHMP7 ERC1 ZBTB1 MPP1 RNF133 REEP3 CCDC85B ROM1 DCAF12 SSX2IP NEK2 RAB1A CEP164 CEP97 ATP6V1D TMEM106B CCDC28B SNAPIN CIMIP2A CLIC4 CCDC14 CDK6 YIPF1 CNTROB DYNLRB1 DIAPH1 MYO1A ATP1A1 CAPG TACR1 CHMP5 DDX11 SFTPB RANBP1 FBXW11 HAUS3 SETD2 CPAP SPPL2B DRC9 CEP72 CDIP1 TACC1 PIBF1 MARK4 IFITM2 KATNAL1 CENPF RRAGD NR3C1 RPGRIP1 SMO ALDOB ATF4 KIF23 STARD3 AP3M2 SYNE2 KIF24 CHODL TSKS PDE4B GOSR2 CUL7 RAB3D TAOK1 RGN KIF1B STEAP3 DYNLL2 DST DNAI1 PIP4K2A ACTN4 YTHDF2 TRPV4 SMAD7 CEP95 NUBP2 VPS4B KIFC2 MPHOSPH9 KIF3B MAD1L1 NUMA1 RGR CLCN6 TSGA10 TMEM237 KAT2A LATS1 CCDC88C NME5 GUCY2F DRC4 WDR90 HOOK2 PPP4C CD2AP SLA2 HYAL3 DNAJB13 DCTN5 STX1B CRB1 CAPRIN2 NPHP4 SPATA33 RILPL1 CATSPERG VPS37A KIF13A BUB1B TCP11 RAC1 VAMP7 RPP25 SPECC1 IFNAR1 PLK4 PFKM MCOLN2 SPAG16 IGF2R SYN1 KXD1 OSBPL11 LITAF SPATA6L FBXL7 SNX10 SLC39A12 KIF17 CDC45 CATSPER1 ANXA2 PIK3R5 DNAH9 NCK2 RAB7A RNF38 CEP68 NUDCD3 RBBP6 BAIAP3 FEZ1 PLD3 CDKN1B DCDC2 IMPG1 KNSTRN ITGB1BP1 AKAP3 PLD1 CKAP2 TEK TBCC IFT43 SPACA3 ERBB2 SPICE1 CEP131 PSEN2 NLRC3 SLAIN1 WBP2NL SPDL1 KIAA1549 CAMK2B RPS3 ATP1B1 VPS33A JUP WDR13 MAPKAPK2 CEP78 ZFYVE26 DNAH14 CAPZB ABHD2 ACE CDC27 VPS35 PIN1 SNCA LAMP3 MERTK CLEC16A ZP2 OCLN TBC1D21 MDH1 RASGRP1 SIGLEC1 ATG9A CABS1 JADE1 SPAG6 ORC2 SPTBN4 AK1 CCDC61 CD300LG MIB1 RBM14 KIF3A CCDC178 CCDC88B CTDP1 HNMT DCDC2B SPATC1L PBOV1 SYT11 CHMP1B TMUB1 SYBU BAIAP2 SYNE4 CTSS NXNL1 DNAH11 MAMLD1 AP1AR PLAG1 ANKRD13D TUBGCP6 NLRC5 CDC6 CCT5 FAM110C TPPP OR2A4 CAV3 MZT1 CCT4 UPF3B DENND1C CEP135 KIF11 CDKL2 VAMP8 AK2 TOPBP1 POLR3H TAF1D TSG101 CCZ1B USP2 BBS4 CKAP2L TTC23L PSMB4 EHBP1 FANK1 ZW10 LCA5 BOD1 FMR1 MZT2B NME8 DBH EML3 IFT81 SPTBN5 CCDC141 TSSK2 CHMP4B SPAG9 DLEC1 RASSF1 DRC2 SUN5 KLHL42 PIK3C3 AKAP11 DNAH12 SPAG5 C10orf90 APC2 DYNC1H1 FHDC1 RAB9B DCTN4 SCYL1 NUP62 LEO1 HIPK1 TSSK4 OFD1 TUBD1 CALY FKBP4 CENPU VIPAS39 CTNNBL1 PDE6G HARBI1 AP3D1 SMTNL1 GNAI2 CST7 CAMK2N2 CCDC38 CCNJL IST1 ABCB6 ANKRD27 RSPH6A GABARAPL1 TMEM192 ABL1 DNAH10 CD86 RMDN3 TTBK2 CCDC15 HSPD1 LZTS2 ALPK1 STX3 BRCA2 PCDH15 PAX2 RAPSN DNAH3 ATG16L1 DHRS3 SLC26A6 SLC18A2 EYA3 IL4I1 IFT27 DYSF AKAP9 RNF148 ATP13A4 CCDC146 GRK4 RABL6 ANXA6 BST2 SLC9A9 CDK1 EML1 AURKB EYS POC5 NAT10 TTC8 SPAST ARL6 PRC1 KIZ ANKRD7 RPGR OSBPL9 SIRT1 BOD1L1 PCSK9 EZR OPN4 KIF9 ERCC6L2 LRRC49 NPC1 ATP13A3 MYO5A RPS7 DYNC1I2 CD1E LRRC45 RAP1GAP2 ABCA4 AJUBA BRCC3 PPP1R12A CETN1 ARL2 PGK2 RTTN PHLDB1 SLC38A9 MYO5C IK TACC3 ANKS1B ATMIN SRPRB DNAH2 E2F1 PCGF5 DYNC2H1 STAG1 AURKA CEP290 MYO7B MYO5B CCDC8 EXOC7 ARMC9 GTSE1 GNGT1 KIF2A CEP250 DNAL1 MAP3K11 SDCBP SORBS1 TTC39A NDRG1 DIXDC1 CBY1 ZFYVE19 MVB12A MAPRE2 ATP13A2 SIRT2 CLMN SLC17A8 FAM161B KIF4A PRKCQ CIMAP1A CUL3 CNTLN CCP110 ENKUR ATP10B PKD2 CCDC13 CROCC KNCN VIM MARCKS STMN4 CCR6 ANK2 VDAC2 MARK2 TPGS2 WASL RCVRN PDE4DIP TUBGCP3 SMTNL2 ASTN2 TULP1 DEFB1 SCARB2 RP1L1 CDK2AP2 TTLL1 PROCR ODF1 PPFIA2 RAB9A LYZL4 TACC2 LIMK2 CEP152 NPHP1 CLASP1 ARHGEF7 ANK3 MCPH1 BRSK1 VPS37C CTSL PPP2R5A MAP2K2 ODF2L KIF14 CDC14A SORBS2 LAMTOR2 GNAT2 SDF4 SNX4 MAP9 SLC1A4 SHANK2 CCDC102B CD52 NEFH VPS13C TRAF5 TRAK2 CETN3 LAMP5 UXT SLC24A4 TBCEL MR1 CCSAP CIMAP3 WDR48 TPPP2 LAMTOR5 BIN3 G6PD DNAH17 QRICH2 ATP1A4 FRY PDE4D GRK7 LYZL6 USP20 BLOC1S4 GNB1 SDCCAG8 FGF13 PROM1 GEN1 PRKAR2B ATM PRKAR1A TRIM37 VPS18 CCDC78 TULP3 MVB12B NAPSA KIDINS220 GAS2 LAMTOR3 TESK1 PRDM14 CYTH4 MAP4 EPB41L3 PHYH CCDC170 TMEM67 AGBL4 SKI IFT54 NAA11 EFHB SLMAP PPP2CA VPS29 FBXW5 AURKC BIRC5 ROCK2 BCL10 TRIP4 SLC30A4 GRN RAB22A PRKAA1 MAP6D1 CDHR1 TPX2 MYO1D YES1 RAB11FIP5 PLK1 RASSF10 KIAA0753 CEP162 ARL3 IFT38 RABEP2 FSD1 VPS28 PCM1 KATNA1 PLK5 VPS33B KNTC1 CEP76 PCNA GUCA1A TP53 TTLL4 RABGAP1 PDCD5 DRC5 FLCN RACGAP1 VPS37B KIF1A DLGAP5 ARHGAP18 KATNBL1 TTC29 ANK1 APOA5 KRT18 CFAP96 CC2D1A DYNC1LI1 XPO1 SLC39A14 PDC KIFC1 AP3S1 AK8 LRRK2 SLC26A3 TNKS2 FYN NEK11 RHOA SKA1 BOD1L2 FBXO31 SYNE1 DNAH5 MTM1 KIF2C SLC31A1 CNGA1 TTL ODF2 CEP120 IFT20 EHBP1L1 MROH2B TBCD LAMTOR4 EFNA5 RASGEF1B DYNLT1 TBATA SLIRP MTUS2 OPN1SW CIMIP2B ADAM30 FAM107A WDR73 TRIM36 PRKCZ CDC14B NCK1 CTSC PPP1R35 CDC50A SLC2A4 ASPM TMEM201 IL4R PCNT CIMAP1D RMDN1 CKAP5 NDE1 PSEN1 EML4 RAB7B REEP2 STX8 GIT1 LATS2 USH2A CHD3 CENPE MNS1 SLC11A1 MMS19 WRAP73 PHAX SLC11A2 TTC19 ADNP GFRA1 ENKD1 STMN1 RHOB FTCD TEKT1 SYT4 FAM161A CTNS POLB DZIP1L TUBB4A FNIP2 PSRC1 ANKRD53 AP5S1 IL12B CCDC68 ID1 ROCK1 CEP85L BEX4 AHI1 BBS5 KIF18A SPMIP6 VAPB BSG CHMP4C UMOD HTT DIS3L ARL4C KIF25 RPGRIP1L GNAI1 TUBGCP2 SERP1 CCNJ NEK1 PAFAH1B1 CCDC81 TMEM25 CDH5 TTLL11 RAB27B STARD9 PRPH2 CDC42BPG PAK1 SYNE3 RITA1 DLG5 NAPEPLD CCNL2 RAB28 CEP104 FSCB NR0B1 NFE2L2 TACR2 MREG SQSTM1 BBS1 CETN2 ALS2 TF CDK5RAP3 POC1B FNBP1L UBR4 GAS2L2 MASTL CRHBP TUBA1B CAMSAP3 DZIP1 CTAG2 GK2 BRCA1 PACRG
Column: Table2.XLSX-All_result-gene
Caption: Click here for additional data file

Genes (594): CDC27 DST HOOK2 MAP1S DIXDC1 BRCC3 APEX1 EML3 KIF18B RAB14 TBCA GAS2L3 EVC DRC9 KLHL22 IFT172 PTGS1 CLMP TCHP BAIAP2 ATP13A2 CCDC88C MAP1B BST2 AKAP3 PIK3R5 ZWILCH TANC2 CCDC141 RAB28 RPS3 TSEN2 FHDC1 RASSF7 KNTC1 CACNA1F DIP2B TUBA1A NLRC5 SLC26A6 TBCD BEX4 PDE4D HOOK1 NAPSA SKA3 ATP1A1 ZMYND10 CEP250 ANKRD13B BCAS2 NDEL1 SKP1 CIRSR CDK10 VTA1 CCDC14 USH2A NAA40 GNAQ TCP11 ERC1 IGBP1 CAPG KAT2B DAAM1 C10orf90 TNKS KXD1 TPCN2 SDCCAG8 ARL2 ALPK1 MCOLN2 CEP290 ABCA3 APOA5 ATP1B1 RALBP1 CEP85 TRIM37 RAB11FIP3 TRAT1 SNX16 HAP1 CEP19 ITGB1BP1 CAPRIN2 GIT1 MMS19 SERINC5 PAK1 CDK5RAP3 CYP2A6 DCTN1 VPS33A KMT2E SORBS1 CUL7 RPP25 GRK4 CD86 TMEM214 DNAH2 NDE1 SACK1D INSR KLHL21 PGK2 IKBKG ANKRD53 HK2 RNF128 VPS4A IFT70A CETN2 VDAC2 TRAK2 HAUS5 DZIP1 ATP6V1D PPP2R3C RAC1 FIG4 CCSAP CETN3 NSFL1C KIF2C CFAP96 AP3S1 RMDN1 CLIC5 MCOLN1 WDR11 AP3M1 MYO1E CCDC186 DYNC1H1 ZNF12 ACADS FGF13 RBM14 WDR62 FES PPP2R5A PARP4 SLC29A3 STX1B MR1 ZW10 G6PD HSF1 TSG101 WDR90 NFE2L2 ARL2BP SLC39A12 CCDC78 TRIM46 RAB3D VPS35 NUP62 CLIP3 APPL1 BAIAP3 VPS26B PKN2 DIS3L CCDC85B TULP1 ATMIN CEP70 ATAT1 MPHOSPH9 SLC38A9 VAMP8 FTCD BLOC1S2 MISP MPDZ FSIP2 VPS29 NUDCD2 TACR3 NEK7 ABI2 RABGAP1 DNHD1 LYN CLIP4 NAT10 CDIP1 EMD AK5 LCK KLHL12 TUBGCP2 CCNE1 EML2 FBF1 MON1B ANKRD13A CAMK2N2 DYNLT3 GABARAPL2 IFT122 IGF2R SNF8 PIBF1 VPS13A MYO1H SLC1A1 STK11 MAPK15 NPHP4 KCNQ1 PRKAR1B DCXR POC1A TAF1D ARL6 SSNA1 USP33 NEDD1 EXOC7 MAP2K2 RAB8A PRKCZ PROCR CDC16 EVI5 OSBPL1A RAD21 BBS4 AK6 CLMN STX8 LITAF CUL3 MPLKIP FKBP4 MKS1 MYO1B GOLGB1 TMEM63A EFHC1 BIRC7 NCK1 CEP95 DHX9 NEURL4 HNMT NR3C1 TPGS2 LAMTOR2 STMN3 CLIP2 ARL8A KNSTRN TXNDC9 MLF1 NEDD9 GSTM3 KEAP1 EML1 VPS37A HSPH1 CEP135 DRC8 MREG TOMM20 TUBGCP3 LAPTM4A CAMSAP2 STMN2 IMPG1 CD52 LAMTOR5 ATF5 CSNK1A1 HID1 RGCC ATP7A MCM3 KIF5B GABARAP GOLGA2 CCT5 CDC6 MIB1 REEP2 TUBB4A CCDC116 MDH1 IFT52 REEP3 RAB27A HNRNPU USP2 TBCEL CCNL2 BLOC1S1 CD1E ARR3 E2F1 OSBPL9 KAT5 BCAS3 ZBED6 CEP41 LRPPRC LAMP2 DYNLRB2 FRY AKT1 CTAG2 MAK RAB7A PLK1 CHMP1B MAPK1 MITD1 CCDC77 ZP2 KATNAL1 PLK2 SLC31A1 AP5M1 LAMTOR1 BRCA1 PIP4K2A NME8 PRKACA SORL1 CSNK1D CIMIP2B XRCC3 FAM161B ARHGAP18 CCNL1 TTLL3 UBR4 PRKCQ RMDN2 NPHP1 HORMAD2 WDR73 DYNC1I2 MAP2 ZFYVE19 MAGI2 BCL10 CCDC13 SMC6 RAP1A MYO5C PTPN23 FBXW11 CDC45 CLASP2 SLC6A2 DDX11 KIF3A VCAN CTDP1 TMEM106B PRKAR2A MTCL1 PSMB5 LAMP3 ANKRD26 CATSPERD ESPL1 POLR3H SPA17 CHMP1A OPN4 SEMG1 TEX101 RAB23 GJB6 SLC30A4 KIF19 SIGLEC1 NEK8 GNAI1 PRKACB CCDC102B PRC1 SPAG4 FMR1 ANKRD13D CETN1 SYT11 RPGR RAD51D PIN1 BRSK1 NCKAP5 GRK1 CCT4 EML4 AP3D1 KIF18A ATP13A3 NEK6 EPHA3 GAS2L1 PPP2CB KIZ MCPH1 ANKRD7 CHODL SYNE1 ZFYVE26 FLOT1 SLC16A1 RAPGEF6 CCDC28B SYNE3 TRAK1 SDF4 DNAJB13 GBA2 IFT25 KAT2A ALS2 REEP4 CKAP5 CAPN7 INSC GOSR2 TUBA1C TTC8 CHMP2B USH1G TPX2 PRKAA2 NBR1 ATF4 STAG2 HAUS3 FLII KIFC2 WASL ARHGEF10 TMEM59 OBSL1 PHYH HDAC6 CDKN1B RANBP1 CLCN6 MLLT11 TP53 SPRY2 INO80 KIFC1 PXK PPP4C RUVBL1 LRRC45 TACC3 MKKS HGS RNF13 RCC2 MFSD12 DCTN3 KIF15 IFT140 GTSE1 RASGEF1B GPSM2 F2R DYNLRB1 DNAH3 ODF2 SMAD7 DNM2 SPPL2B DBH VIPAS39 CCDC15 IFT81 NDN ANK3 SVIL BBS7 IFT74 TBCE ARMC9 CCNE2 ARL3 SMIM22 CLIC4 DCTN4 DNAL1 PPP1R12A CEP57 CEP85L BSG EHBP1L1 KIAA1549 SLAIN2 PARP3 DCTN6 IL12A CDC25B NXNL1 IFT88 AAAS CEP192 AUNIP CHID1 TAOK1 RILPL2 RRH WRAP73 NPC1 VPS13C EXOC8 SYBU ATP1A4 PPP1R35 PLAG1 FAM161A ATP1B3 VPS36 MAP1LC3A MAPKAPK2 KIF23 ABCB6 SNCA CNTRL RAB9A LAMTOR3 CCDC38 DYNLL2 AP3B1 FAM110C GRN STX3 CD300LG MYO19 CEP55 LAPTM4B ERBB2 BACE1 PLK3 CCHCR1 SLC39A14 HTT ITSN2 ABL1 TMUB1 VPS18 KIF1C PCGF5 RAPGEF2 OLA1 DYRK1A ATP13A4 PLA2G6 OCRL KIF5C TNKS2 CEP350 PHAX SLC9B2 EZR RASGRP1 CCZ1 TAP1 PTK2 RGS2 DCAF13 KIF5A TUBG2 TTLL12 PSEN1 MAPRE3 ALDOB CC2D1A CALY ANK2 SPAG16 RMDN3 CEP112 NEK9 DLG5 TMEM9 YPEL5 TUBGCP4
Column: Table2.XLSX-Univariate_Cox-gene
Caption: Click here for additional data file

Genes (1471): CCDC92 CCDC186 WDR13 KATNA1 HMBOX1 PLK2 PIK3R5 IFT57 ALPK1 MZT2B REEP2 LRRC49 BIRC5 SPAG8 CCDC61 C10orf90 SLC16A1 ERCC6L2 RABGAP1 MYO1E CKAP2 BOD1L1 ARL2 SAG CCDC78 BSG RANGRF SFTPB OCRL LYZL4 CHEK1 MDH1 GIT1 MAPK3 DYRK3 CSNK1A1 FIGNL1 LCA5 FKBP4 NSFL1C IFT80 TTC8 CCDC170 VPS37B VPS37A MPDZ IL12B TUBG1 NEURL4 RNF148 RABEP2 ADAM30 SIGLEC1 INHA CKAP5 UVRAG MIB1 SLC31A1 ATP7B NUP93 DNAAF1 KIAA1549 ODF1 BRCA2 CD74 BIN3 KIF23 CDK1 STMN1 DNAL1 ATP1B3 CACNA1F CEP89 DYNC1H1 CD52 REEP1 APC2 BLOC1S3 PSEN2 RPS7 EHBP1 CUL3 MAPKBP1 DRC4 CEP162 ARL6 SFTPD GUCA1B RBBP6 PLEKHG6 TBCEL KIF2B VPS18 DYNC1LI2 NPC1 SLC17A8 ATP1A4 AURKB SSNA1 ACADS RAB27B BBS4 GRN PCDHB13 TPPP2 ODF2L SCNN1A RNF4 KHDC3L APC GNAT2 PLK1 CDC14A C2CD3 CCDC66 SNCG BLOC1S1 TRIM37 NBR1 KIF15 CAMSAP1 RSPH1 ABCA2 NSG1 CCSAP RALBP1 AXIN2 RAD51 DYNLL2 CCDC124 CCDC14 KAT2A GK2 CAPN6 KIF18A CCDC120 DYSF MLF1 EPB41L3 TCEA2 RLBP1 RAB11FIP3 ABL1 HNMT EVI5 SLC9A9 TBC1D31 ROCK2 TAPT1 KIF24 RNF128 LDLR KIFAP3 SDCBP NFE2L2 LRPPRC RGS9BP CDK5R1 EML4 OSBPL1A NLRC3 PRKAR1A TACR2 SCYL1 VTA1 CNGB1 ACTR8 SFTPC TMEM59 CALM1 TTL KIF25 SUN1 FLII HSPH1 ZP2 CFAP90 ARL8B KIF1B ODF2 CATSPERG KIFC3 AP3S1 EML2 HAUS8 RPGRIP1L TPX2 CYTH4 CATSPERB LAMP1 DRD4 AP3D1 TACC1 RBM14 ATP13A2 RAPGEF2 ANK3 CEP57L1 PCNT INTU RHO FBXW5 HOOK3 TPGS2 RASSF7 RAB14 HLA-DRA RAB27A AP5B1 DNAH12 TACC2 CEP135 WDR81 WDR35 AKAP9 ATG9A RPP25 SLC30A3 MON1A PGK2 IGBP1 AK5 MERTK CLCN6 PTPN23 IL12A GABARAPL2 OSBPL9 TMEM165 MAP1S DCDC2B ENKUR AP3B1 AJUBA RAB11FIP5 GSTM3 USP33 KMT2E PHF1 RITA1 CEP120 TUBGCP5 SLAIN2 MAP6 PIK3R4 RASSF10 IK PAX2 RAB3IP ABCA3 VPS13C ERBB2 SUN2 ANKRD13D CLIC5 RMDN1 EFNA5 CHD3 VAMP7 TMEM63A DERL2 TMEM201 CDK10 KIF9 RAB9B STX8 CNIH2 CNGA1 TTC19 XRCC3 RAP1GAP2 BBS1 PPEF2 IFT46 ARL2BP TRIM46 WASL SLC29A3 STAG2 NDRG1 MAGI2 AK8 VPS39 CD300LG EFHB RSPH9 DRD2 HAUS3 CAPZB CEP164 TTLL9 CTNS PTGS1 ARHGEF10 PPP2CB CEP128 RAB29 CTNNB1 TOP2A SLC30A2 CDC20 MAPRE1 DST RMDN3 MTM1 SLC1A4 TCHP KIF3B PDE4D INSC BIRC7 IFT81 OLA1 SKI WDR90 RANBP1 INPP5J DCTN1 TTC12 RASGEF1B TACR3 NCK1 RNF13 TSEN2 EVC MAP1LC3A DRC9 DRG1 MCOLN2 CABS1 GPR174 TOMM20 AKT1 RP1L1 PKHD1 LAMP3 NLRC5 CDH5 TXNDC9 DNM2 TSSK2 TTBK2 CLTCL1 CTAG2 KIF2C CAV3 NR0B1 TMEM230 TBC1D7 TULP3 VAMP5 ZMYND10 ARMC9 NCKAP5 FBXL7 FAM110A SPECC1 PHYH ANKRD27 RPGR CALY VPS33A NMNAT2 LYAR GRK4 ENKD1 CFAP96 HGS TEKT3 FAM161A TSGA10 CCP110 WDR19 SPAG16 KCNQ1 BOD1 BLOC1S2 TF MAPT PIK3C3 FLOT1 GUCY2F CEP19 EML1 IGF2R ABCA5 BCL10 TTLL7 OPN3 BAIAP2 VIM ATP13A3 SNAPIN CRB1 CEP290 MICALL1 HSPD1 DYNLT1 CCHCR1 AP1AR TRAT1 TMEM67 RUVBL2 BBS9 TEKT5 CKAP2L USO1 TUBB4A CDK2 CD79A RSPH6A PRKCZ PRDM14 CCR6 NDN RUVBL1 ANKRD13B CAMSAP3 CEP76 AP3B2 UPF3B SLC22A14 ATM CDKN1B F2R GBA2 DPF2 CSPP1 UBXN2B KIF14 CCNE1 DCTN3 TCP10L UBR4 VIPAS39 VTI1B CEP57 AKNA MKS1 XRCC2 KATNAL2 KIF18B BRCC3 DCTN2 CCDC178 SLC39A12 GALNTL5 ATP1B1 PRCD GOLGA2 TMUB1 HOXB4 MCM3 TNKS MASTL TOPORS HLA-DRB4 PKN2 DNALI1 HORMAD2 CDC50A MYO1G TRIOBP TCP11 SAXO6 IL4R LYZL6 SKA1 SYBU SLC31A2 TANC2 PLEKHA7 ASTN2 CHMP7 CNGB3 PROCR MISP CCDC172 BCCIP KIF13A HLA-DMB PEX14 TUBA1B HID1 TEK DNHD1 GNAT1 MAP9 DCAF13 DNAH1 PARP4 BBS2 TEKT1 VPS41 PDE6H FAM161B CLCN4 SNF8 RASSF1 SLC1A1 ATAT1 CEP350 CCDC57 CCDC77 TULP1 FLCN NEK2 CCDC38 SPATC1L AUNIP MYO6 VCAN CDC14C SORBS1 FANK1 FYCO1 TRIM54 EYA3 MAPK15 ARR3 KIF16B CCNJ RAB3D HEPACAM2 CCDC88B PSMB5 UXT TUBGCP3 SQSTM1 ARHGAP35 SEMG2 NCALD MIEN1 TMEM237 DLGAP5 PCDHB15 TPPP SKP1 SPAG6 PFKM GNA11 NDE1 CCZ1 SNX10 SLAIN1 ATP10B LAMTOR5 SNAP29 INO80 TMEM214 KAT2B MCOLN3 SENP6 ZBED6 SERINC5 SYNE4 SLC38A9 CATSPER1 SLC11A1 CHMP2A EPHA3 DNAH6 IMPG1 BEX4 SCTR ATP1A1 RPS3 DNAH7 RILPL1 CLIP2 STARD9 CROCC IFT25 TPGS1 NUMA1 MAP4 RHOB RACGAP1 IQCF1 TRIM36 DDHD2 ZFYVE26 LATS1 CEP55 WDR62 IFT38 DIS3L CETN2 TTLL1 LCK NAPEPLD TSPAN15 POC1B MYO7B PLAG1 ABHD2 TBC1D30 FBXO31 CCT5 CCT8 APPL1 CCDC13 RNF19A DYRK1A MAD2L1 MYO1F RAB8A MAP1B IL4I1 STX7 TTLL4 YTHDF2 CAMK2N2 ESPL1 RILPL2 MZT1 OPN4 CCNF SMC6 IFNAR1 ARL3 HSPA6 SLC9B2 CEP41 SIRT2 PLK5 SPMIP4 RGR DNAI2 DZIP1L CNTROB RAN AGBL4 RP2 POC1A NUDCD2 STMN4 CRHBP BBS5 LYN CTSL DYNLL1 NHERF1 C1orf115 ITSN2 STMN2 KIAA0586 PRKCQ HAUS7 SPATA7 DAAM1 KATNBL1 ANK1 LAMTOR3 NEK8 NEK11 EZR CCDC102B GABARAP BCAS3 PHLDB1 MAP6D1 UNC13D SMTN SACK1D MAPRE2 SDCCAG8 CNTRL DCTN5 LAMP2 GOSR2 LAMTOR4 RAB11A RRP7A SORBS2 TUBD1 MARK4 PAFAH1B1 USH2A LRRC45 GAS2L2 SETD2 CDC25B WDR91 MAP1A VAPB MVB12A IFT88 PACRG SNX16 LATS2 TRIP4 MET NUBP2 LGMN PPP4R2 CAMSAP2 SPAG9 RNF133 MAPK14 DYNLRB1 SLC39A14 CTSS ACTR1A MYO5C FGF13 SLIRP NPHP4 CCT4 MYRIP CEP250 CCDC28B FBF1 DENND1C FSD1 MFSD12 MAD1L1 ATP13A4 MAK PDE6G FMR1 MYO1D CNTLN KIF17 CC2D1A CHMP1B TSKS TUBA1C SYNE2 TBCC KLHL42 RAB7B MAMLD1 IFT56 SLC11A2 SPPL2B CCDC81 VPS4A BCAS2 TMEM9 SLC18A2 SPTBN5 ID1 CDK2AP2 INSR PLD1 SLC6A2 SAXO4 TUBG2 EGFR AP3M1 SMAD4 CBY1 STARD3NL EML3 NAV3 MARK2 FRMD8 DERL1 PPP3R2 LZTS2 CDC16 PRC1 FSIP2 GUCA1A AK1 SLC24A4 CHD4 TNKS2 HOOK2 TRAK1 RSPH4A ROM1 GAS2L1 TCIRG1 MYO19 CCDC8 CENPF GRIN2B SLC30A4 KNCN NINL LITAF XPO1 CCDC88C DYNLT3 PPP2R3C RMDN2 AURKA DNAH14 YES1 TMEM192 UMOD CEP85 SPAG5 NEFH CST7 IFT140 NAT10 STX1B KIF5B MYO5A ZNF365 CTSC ZBED1 CCDC88A RIC8B OPN1SW AKAP4 ATP2B4 BBS7 PAK1 MTUS2 GUCA1C NEDD4L VPS29 WDR48 ITGB1BP1 ABHD6 ATF4 PSKH1 BICD1 CENPU HDAC6 ANKRD53 SLC26A6 BCL2L1 DNAH3 ANKRD26 PKP4 VPS11 DDX3X SPRY2 IST1 CIMAP1D CATSPERD SPMIP6 DCTN4 NXNL1 SSX2IP XIAP LEO1 CIMAP3 MAP2K2 DLG5 CCNL1 KNSTRN TUBA1A PIKFYVE SLA2 MVB12B DYNC2H1 ARHGEF2 CST11 CCDC141 IFT43 SUN5 NEK1 FNIP2 DNAH10 MR1 NUP62 CYB561A3 GAS2L3 DDIT3 SPTBN4 DCAF12 MAP10 PKD2 MTCL1 DYNC1I1 IFT27 KIF11 ARL4C FRY NEDD1 RRAGD VPS16 CHMP2B JADE1 SRPRB NIT2 GRK7 KATNAL1 TSGA10IP KLHL21 BRSK2 TBCA IQCB1 CCNB3 OBSL1 DHRS3 TUBGCP6 ABI2 STIL PDC TTC28 SDF4 FTCD CHMP4C KIFC1 NME8 PCM1 ABCB6 SUN3 SLC2A4 GFRA1 RAPGEF6 ARFGEF2 VPS4B GAS2 KIDINS220 LRRK2 MMS19 TTLL12 CCZ1B TAF1D E2F1 CLIP3 DRC2 DYNLRB2 CEP85L DYNC2LI1 GNB1 PIN1 ANKRD7 JUP VPS35 RD3 SMO GABARAPL1 NPM1 RAD51D ANXA2 SPEF2 GNGT1 KIZ CIB1 FBXW11 CCDC181 PDE4B CDC14B CCDC116 NR3C1 UNC119 CAPRIN2 SLMAP CYP2A6 CEP83 TBATA HAUS1 BIRC6 SMC1A RAB9A SEMG1 ADNP FIG4 RASGRP1 DYNC1LI1 NEDD9 CENPE PPP4C CEP68 CCDC85B NUBP1 TBCCD1 BLOC1S6 TTLL11 SYNE3 HTT IFITM3 CFAP263 CLIC4 NEK6 PPP1R12A GNAQ CCNB1 LRIF1 GPSM2 TESK1 GNAI3 TTC39A CEP70 TEX101 USH1G GTSE1 PRKAA2 CEP131 SPAST DIP2B CHID1 VAC14 CIMAP1A PLK3 ATP6V0D1 KATNB1 PEX6 PDE6B NTRK1 TRIM58 RCVRN RELB SYN1 PDCD5 CCDC40 PDZD2 ANXA6 ATF5 HAP1 REEP3 SVIL CLCN3 CLN3 AP5M1 MACF1 LAMTOR2 LIMK2 RAP1A ACE CEP97 ZWILCH PPP2R5A CXCR4 NAA11 CCNB2 CHMP1A SORL1 TUBGCP4 DDX11 HAUS6 WDR11 RAPSN NAA40 FYN KIF20B ROCK1 CDC45 VPS13A KIF19 SPATA19 DIAPH1 DEFB1 STARD3 DNAH17 MID1IP1 ABCA4 CHORDC1 GPAA1 DCDC2 TMEM106B CIMIP2A CDIP1 IKBKG RAB22A SFI1 CDC42BPG MFAP1 PODXL KLHL22 SYT11 AP5S1 SPATA6L MMD STOML1 NEK7 CAPG CDK5RAP2 CCDC68 WRAP73 PIBF1 KIF4A CD63 LAMP5 CCNL2 PLD3 CDHR1 DLEC1 AKAP3 PLA2G3 CDK5RAP3 VPS33B CEP63 PTK2 TSSK4 CSNK1D HYAL3 TRPV4 MID1 HOOK1 BLOC1S4 FES NEK9 SKA3 HARBI1 WDR73 SASS6 STK11 MAP2 JTB PCDH15 MYO1A PPFIA2 ORC2 SMTNL1 CETN1 ALS2 GOLGB1 KIAA0753 CPAP CLIP1 KIFC2 PRPH2 PARD6A HAUS2 GNAI1 C2CD5 VPS28 HLA-DMA B9D1 MROH2B CHMP5 CAPN7 BORA BOD1L2 CDKL2 SPAG4 POLB TUBE1 EXOC7 CCNJL RABL6 STEAP3 CABYR CTDP1 AK6 KAT5 SYNE1 POLR3H RTTN ZW10 FNBP1L ALDOB MPP1 DRC10 PIP4K2A SMIM22 TGIF2 FNTA FAM110C PMEL NME7 VPS37C CDKL5 EXOC8 PRKACA AAAS BST2 PRKAR2A SYT4 DNAJB13 AURKC TTLL6 TMEM25 HNRNPU GNAI2 KRT18 OSBPL11 IVL SRC TP53 IFT54 NDFIP2 BRCA1 PBOV1 M6PR MARCKS CRMP1 ARHGEF7 MECP2 CD2AP CIB2 PLEKHM1 PRKAR2B MNS1 CEP112 SPATC1 FIGN VPS36 CEP95 ZNF12 DZIP1 KEAP1 MCPH1 MYO1B FSCB DNAH5 PPP1R35 SCARB2 DCLRE1B IFT52 APEX1 DNAH9 LRRCC1 ALMS1 MAPRE3 GEN1 ATMIN FHDC1 CD1E TEKT2 MPHOSPH9 CCDC146 PRKAR1B HAUS5 STX3 TBCE KLHL4 PSAP CLEC16A TPCN2 ARHGAP18 FAM107A SPACA3 VPS26B LAMTOR1 ARL8A RAB7A SIRT1 EHBP1L1 PHLPP2 AP3M2 DRC5 SPA17 ZBTB1 APOA5 CDC6 RRH ATP6V1D GJB6 RIBC2 YPEL5 RBM39 AK2 BACE1 CD86 RGS2 ATXN7 RGN HK2 PHLDB2 CTTN DTL CLASP2 TTLL3 SPPL2A PSMA1 OFD1 CFAP184 ANKS1B MITD1 PDE4DIP FAM110B HERC2 CDC27 CYLD KIF1C DTNBP1 ATG16L1 GUCY2D MYO7A IFT20 BICD2 AKAP11 TPR BAIAP3 NCKAP5L CTNNBL1 SPATA33 NCK2 MAP3K11 DISC1 KIF1A CETN3 CEP152 SMC3 LAPTM4A CLIP4 CIMIP2B PLK4 CDK6 EYS RAD21 RAB1A STOX1 CLMP QRICH2 VTI1A POC5 PCNA PRKAA1 PSRC1 IFT70A CHMP6 GNAT3 CCDC15 BUB1B RP1 RAB28 MTUS1 VPS37D B9D2 ACTR1B PROM1 YIPF2 DHX9 USP2 FEZ1 CEP192 SHANK2 PARM1 RCC2 ZNF322 AHI1 TBC1D21 YIPF1 ATP7A DNAI1 TRAF5 CEP78 HYLS1 NPHP1 DRC1 SPECC1L CLTC IFT172 DNAH8 HSP90AA1 IFITM2 CEP72 RILP GLE1 DIXDC1 DNAH11 NUDCD3 MAPKAPK2 ERC1 SNX4 KLHL12 CCNE2 GRK1 KNTC1 RGCC MYO1C HSF1 USP20 CTSH REEP4 MCOLN1 BRSK1 MAP2K1 SMAD7 DCTN6 RPGRIP1 TAP1 PSEN1 ZFYVE19 VAMP8 GSK3B PDE6A TOPBP1 PMFBP1 KIF2A NDC80 MLLT11 SNX14 IFT22 IFT122 SKA2 CIRSR KXD1 DYNC1I2 PCSK9 MPLKIP SPDL1 CEP44 PCGF5 TACC3 TAOK1 SERP1 NUDT21 CAMK2B KIF5A NIN RAE1 PLA2G6 MKKS EFHC1 NDEL1 KIF7 CEP104 IFT74 TBCD RNF38 CUL7 MON1B SPICE1 HIPK1 VDAC2 G6PD MYO1H STAG1 DNAH2 MYO5B SAC3D1 TRAK2 CHODL TTLL5 SPATA6 RAC1 WRN ACTN4 MYO15A TSG101 RAD18 HMMR ANK2 MREG WBP2NL PXK PRKACB DBH STMN3 TACR1 SPEF1 OCLN OR2A4 TTC29 TUBGCP2 CHMP4B TTI2 PSMB4 DCXR LAPTM4B KIF5C ASPM NAPSA NME5 RAB11FIP4 PDCD6IP CLASP1 C11orf97 RGS14 AGBL2 EFHC2 PARP3 RAB23 MAPK1 SLC26A3 RHOA PPP2CA SMTNL2 SNCA KIF3A TTPA ANKRD13A PHAX EMD DRC8 UBN1 CLMN TTC23L
Column: Table1.XLSX-Sheet1-Gene
Caption: Click here for additional data file

Genes (53): CLMN SLC6A2 DYRK1A SLC39A12 PRKCQ VPS36 SLC9B2 PRKCZ CEP350 LCK DCXR PTGS1 FAM110C STX1B DIS3L KATNAL1 SIGLEC1 CD52 MAPKAPK2 TACR3 WRAP73 RALBP1 DIP2B USH2A RAPGEF2 DST CD1E SLC1A1 NME8 RAB3D TMEM63A RASGRP1 CD300LG DYNLL2 MREG NR3C1 CAMK2N2 RILPL2 ZMYND10 CCDC78 USP2 RASGEF1B ZFYVE19 DCAF13 ATP1B3 BAIAP3 CCDC141 FES PGK2 PTK2 KLHL22 ZP2 CTAG2
Column: Table3.XLSX-Sheet1-Gene
Caption: Click here for additional data file

Paper: PMC9902697
